Paper: PMC1994209
Gene lists read by software from the paper's tables and supplementary files (Rummagene). Names were converted to human gene symbols, whatever the organism studied; row order is not kept.

Column: 467_2007_Article_479.nxml--Human_homolog
Caption: see Limwongse and Cassidy [11]. Several genes underlying these defects having been identified (Table **2**)  List of human malformation syndromes with kidney hypoplasia/dysplasiaJAG1, NOTCH2#610205BBS1-BBS11EYA1, SIX1, SIX2SOX9CHD7Del. 22q11GATA3DNA repairFRAS1, FREM2KALL1, FGFR1PAX2TCF2GPC3DHCR7SALL1LMX1BNIPBLCREBBPWNT4PEX-familyGLI3p57(KIP2)SALL4TBX3
Genes (18): AGTR2 BMP4 BMP7 EMX2 EYA1 FGF8 FOXD1 GDNF LHX1 PAX2 PBX1 RET SALL1 SIX1 SIX2 SLIT3 WNT4 WT1

Column: 467_2007_Article_479.nxml--Gene
Genes (15): CHD7 CREBBP DHCR7 GATA3 GLI3 GPC3 HNF1B LMX1B NIPBL PAX2 SALL1 SALL4 SOX9 TBX3 WNT4
